Paper: PMC3735583
Source: Rummagene, which extracts columns of genes from supplementary tables. Genes are given as human symbols even where the study used another organism, and not in the table's order.

Column: pone.0072193.s003.xlsx-Table_S3-Table_S3_Detroit_562_genes_induced_in_response_to_adherent_M_catarrhalis_BBH18
Caption: the infection medium alone, whereas reduced expression was only observed for thioredoxin-interacting protein TXNIP (**Table S3**)  Detroit 562 genes induced in response to adherent M. catarrhalis BBH18. (XLSX)  Click here for additional data file
Genes (70): ADM ANGPTL4 ANKK1 ANKRD37 ARRDC3 ASB2 ATF3 BCL2A1 BIRC3 BMP2 CCL20 CD69 CD83 CXCL1 CXCL2 CXCL3 CXCL8 CXCR4 DDIT4 EDN1 EDN2 EFNA1 EGLN3 GPX3 HBEGF HILPDA ICAM1 ICOSLG IER3 IFNL1 IL17C IL1A IL1B IL32 IL36G IL6 IRAK2 JUN KCTD11 LIF LTB MAP3K8 MXD1 NEURL3 NFKBIA NFKBID NFKBIZ NR4A2 PLK3 POFUT4 PPP1R3B PPP1R3C PPP1R3G PTX3 RND1 SAMD4A SERPINA3 SLC2A14 SLC2A3 SOX9 TCIM TENT5A TIFA TNF TNFAIP3 TNFRSF9 TNFSF18 UBD VEGFA ZC3H12A

Column: pone.0072193.nxml--Gene
Caption: In particular, expression of various pro-inflammatory genes was increased during attachment of M. catarrhalis (**Table 2**)  Selection of Detroit 562 genes induced in response to M. catarrhalis BBH18Immune systemCCL20IL1ACD69CXCL3IL1ΒTNFIL8SERPINA3IL6PTX3IL29CSF3 (G-CSF)NFKBIZTA-NFKBHJUNLTBIL17CIL1F9ICAM1IRAK2CSF2 (GM-CSF)CXCR4EDN 2IL32TNFSF18MAP3K8LIFCXCL1CXCL2NFKBIATIFAICOSLGEDN 1CD83ATF3Apoptosis and negative regulation of apoptosisANGPTL4TNFAIP3C8orf4BIRC3ZC3H12ADDIT4BCL2A1IER3
Genes (38): ANGPTL4 ATF3 BCL2A1 BIRC3 CCL20 CD69 CD83 CXCL1 CXCL2 CXCL3 CXCL8 CXCR4 DDIT4 ICAM1 ICOSLG IER3 IFNL1 IL17C IL1A IL32 IL36G IL6 IRAK2 JUN LIF LTB MAP3K8 NFKBIA NFKBID NFKBIZ PTX3 SERPINA3 TCIM TIFA TNF TNFAIP3 TNFSF18 ZC3H12A
